Gene lists read by software from the paper's tables and supplementary files (Rummagene). Names were converted to human gene symbols, whatever the organism studied; row order is not kept.

Genes (24): AXIN1, CCL13, CCL19, CCL20, CCL8, CD40, CDCP1, CX3CL1, CXCL1, CXCL11, CXCL5, CXCL6, EGF, EIF4EBP1, HGF, IL12B, IL18R1, IL6, NGF, OSM, SIRT2, SULT1A1, TGFB1, TNFSF10
Column: IJI2016-3874964.nxml--Biomarker
Caption: were considered upregulated in the patients with severe pain one year after disc herniation (**Table 2**)  List of biomarkers which are significantly differentially expressed when the false discovery rate (FDR) is 0.10 and 0.05. The rightmost column shows the estimated increase on the original non-log scaleMCP-3/CCL7M-CSF/CSF-1VEGF-ACXCL10/IP10MCP-2CXCL5CCL-4IL-15-R-alphaMCP-4TGF-beta-1CASP-8EGFSTAMPBIFNgIL-6TRAILLIGHT-TNFSF14CX3CL1CXCL6CXCL9-MIGSIRT2IL-10-R-betaMCP-1-CCL2HGFEotaxin-1AXIN1CCL19CDCP1CD40IL-8SULT1A1Beta-NGFOSMCCL20TWEAK-TNFSF12EIF4EBP1MIP-1-alpha-CCL3CXCL11IL12BIL18R1CXCL1

Paper: PMC4879232
